Source: Rummagene, which extracts columns of genes from supplementary tables. Genes are given as human symbols even where the study used another organism, and not in the table's order.

Genes (6): GAPDH, MMP2, MMP9, NOS3, PRKG1, VASP
Column: 12933_2015_309_MOESM1_ESM.docx-1-Abbreviation

Paper: PMC4628236
